Paper: PMC5704232
Gene lists read by software from the paper's tables and supplementary files (Rummagene). Names were converted to human gene symbols, whatever the organism studied; row order is not kept.

Column: genes-08-00319.nxml--Gene_Name
Caption: tissue type amongst the 35 samples to evaluate the specificity of the included biomarkers (**Table 2**)  Tissue Specificity of 46 Gene CandidatesNAvg TotalSNAP25RTN1GABRA1OPALINGFAPNEUROD6SFTPBSFTPDSTFPA1BPIFB1AMBPF2SPP2CFHR2F9MBL2AHSGC9TNNI2MYLK2ATP2A1MYH2NEBMYLPFITGB1BP3MYBPC3NPPBNPPATNNI3UMODSLC12A1SLC34A1SLC22A12TUSC5ADIPOQPLIN1FABP6LCTCCL25DEFA5DEFA6PGA5PGA3PGA4GIFGKN1
Genes (45): ADIPOQ, AHSG, AMBP, ATP2A1, BPIFB1, C9, CCL25, CFHR2, DEFA5, DEFA6, F2, F9, FABP6, GABRA1, GFAP, GKN1, LCT, MBL2, MYBPC3, MYH2, MYL11, MYLK2, NEB, NEUROD6, NMRK2, NPPA, NPPB, OPALIN, PGA3, PGA4, PGA5, PLIN1, RTN1, SFTPA1, SFTPB, SFTPD, SLC12A1, SLC22A12, SLC34A1, SNAP25, SPP2, TNNI2, TNNI3, TRARG1, UMOD

Column: genes-08-00319.nxml--Unnamed_1
Genes (44): ADIPOQ, AHSG, AMBP, ATP2A1, BPIFB1, C9, CCL25, CFHR2, DEFA5, DEFA6, F2, F9, FABP6, GABRA1, GFAP, GKN1, LCT, MBL2, MYBPC3, MYH2, MYL11, MYLK2, NEB, NEUROD6, NMRK2, NPPA, NPPB, OPALIN, PGA3, PGA4, PGA5, PLIN1, RTN1, SFTPB, SFTPD, SLC12A1, SLC22A12, SLC34A1, SNAP25, SPP2, TNNI2, TNNI3, TRARG1, UMOD
